Paper: PMC9164404
Gene lists read by software from the paper's tables and supplementary files (Rummagene). Names were converted to human gene symbols, whatever the organism studied; row order is not kept.

Column: 12951_2022_1465_MOESM1_ESM.docx-1-Aberrant_gene_symbol
Caption: CisPt(IV) with two aliphatic chains was synthesized as previously described (Additional file **1**)  Additional file 1: Figure S1. Synthesis route and chemical structures of CisPt(IV). Figure S2. Characterization of CisPt(IV) by ESI-MS (positive mode). Figure S3. X-ray photoelectron spectroscopy (XPS) analysis of sulfur element in CisPt(IV) (A) and Abplatin(IV) (B). Figure S4. In vitro anticancer activity of cisplatin, CisPt(IV), and Abplatin(IV). Figure S5. Total percentages of BEL-7404 cells that underwent apoptosis as determined by flow cytometery after treatment with various Pt-containing drugs. Figure S6. Blood physiological and biochemical indexes of mice treated by PBS, cisplatin, and Abplatin(IV). Figure S7. The representative total ion chromatograms (TIC) of lipids extracted from the BEL-7404 cells in the positive ion mode (A) and negative ion mode (B). Figure S8. The representative total ion chromatograms (TIC) of metabolites extracted from the BEL-7404 cells in the positive ion mode (A) and negative ion mode (B). Figure S9. PLS-DA plots for discriminating the PBS, cisplatin, and Abplatin(IV) group at the lipid level in BEL-7404 cells obtained by UPLC-ESI(+)-Orbitrap-MS (A) and UPLC-ESI(-)-Orbitrap-MS (B). Figure S10. PLS-DA plots for discriminating the PBS, cisplatin, and Abplatin(IV) group at the metabolite level in BEL-7404 cells obtained by UPLC-ESI(+)-Qrbitrap-MS (A) and UPLC-ESI(-)-Orbitrap-MS (B). Figure S11. (A) Differential lipids between PBS and cisplatin-treated cells. (B) Differential metabolites between PBS and cisplatin-treated cells. Figure S12. (A) Metabolite sets enrichment overview of differential cells affected by cisplatin compared with PBS. (B) Metabolite sets enrichment overview of differential cells affected by Abplatin(IV) compared with PBS. Table S1. IC50 values of various Pt-containing drugs on various cell lines. Table S2. The significant differential genes in Abplatin(IV) treated group (s) compared with the PBS group (c). Table S3. The differential lipids in Abplatin(IV) treated group (s) compared with the PBS group (c). Table S4. The common differential metabolites in Abplatin(IV) treated group (s2), cisplatin treated group (s1) compared with the PBS group (c). Table S5. The mainly differential metabolites in Abplatin(IV) treated group (s) compared with the PBS group (c)
Genes (20): DAPK1, FNDC3B, ABAT, GRB10, CLDN6, CDK17, PNLDC1, ZNF609, NACAD, SPANXC, ID2, GLIS3, SEMA3A, RUNX2, TMEM151B, TENT5C, PDE3A, MAFB, HSPA6, ATXN1
